Paper: PMC7121214
Source: Rummagene, which extracts columns of genes from supplementary tables. Genes are given as human symbols even where the study used another organism, and not in the table's order.

Column: 978-88-470-5313-7_Chapter_3.nxml--Unnamed_1
Caption: systemic manifestations. Therefore, among the adverse events of biomedicines, the syndromes reported in Table **3.1**  Systemic syndromesCLSRPLSCRSIRSTLSSIRSMASIRISPML
Genes (6): TWIST1, FUS, IARS1, BRCA1, PML, MAS1
